Paper: PMC4438243
Source: Rummagene, which extracts columns of genes from supplementary tables. Genes are given as human symbols even where the study used another organism, and not in the table's order.

Column: MCB.00013-15_zmb999100856so3.xlsx-Supplemental_table_S1-Unnamed_4
Caption: Supplemental material
Genes (566): ITM2B GSTM3 PCBP2 IFFO2 TSPAN5 GJB1 MRC2 PDIA4 ABCD3 ABCA3 WDR1 TMPO RGMB BTBD1 MVB12A PTGS1 GNL1 KCNH2 NDUFS4 ATP13A2 PNKD PTPRS CNBP TMEM132A FN1 PRKCSH SYT5 PKP4 LGALS3BP LIPC CD164 TBCEL CYP1A2 SGO1 SRSF3 GRID1 CYP51A1 ANGPTL3 XRCC1 GANAB TIMELESS PCDHGC4 YWHAH ERGIC3 BSG AZGP1 KCNN2 LHFPL2 NNAT CAMK2B COL6A1 TMEM205 TWIST2 CAV2 TSPO HOXB4 SCMH1 RARRES1 HGSNAT TIPIN CTBP1 ROPN1L MTDH NCLN EXO1 PPIH NCAM1 ANLN CISD2 SQLE SULT4A1 BPNT2 DERA CYB561D2 POR CTSF EMP1 EPHX1 CDC7 SLC25A17 MAF1 PCNA VLDLR MRPL23 TMEM43 COL16A1 OAF COMMD1 CD81 CYFIP2 TNIP1 GPD2 TEX264 MAN2B2 DHCR7 COL4A6 SLC35H1 SDC4 CTSA CDH1 RPTOR APP PM20D1 ATP9B CTSB PAM CREB3L1 SKP2 ECE1 BAG6 MYO1E ANKH OXCT1 CCNE1 KRT18 WBP1L HAPLN4 IARS1 NTN1 CELF2 CLPP CPD MGST1 DUSP10 ANAPC5 ADIPOR1 OGFOD3 MED8 CASK F2 SCG5 NUF2 PLBD2 SUSD4 COPS6 HNRNPK LHFPL6 AFM NET1 GALNT10 RNF130 SDC3 VCAN CAMK1 LMF1 CCND1 ENTPD4 ITIH4 TTYH2 LMNB2 CERS2 PHB2 WARS1 P4HB VSTM2L RRM1 MSH6 GPAT4 LPCAT1 PMF1 COL18A1 ENO2 GDE1 ATP6AP1 SESN3 INCENP PLA2G12B PCBP4 R3HDM2 SUV39H2 IL1R1 SPG7 CLPTM1L APLP1 KCNIP1 CCK HGFAC THOP1 PDSS1 FOXM1 MGST3 TSC22D1 TALDO1 SIGMAR1 GABRD MEGF9 MAN2A2 NDUFS2 KPNA2 PSMD3 FAM234A FBLN2 DPYSL2 NASP CYB5R3 MTCH1 SMPD1 ABCG1 EMC10 LTBP3 ITFG1 HNRNPR CPLX2 CDK2 CLTRN MMP24 IMPA2 PDZK1IP1 LIMD2 NDUFA9 ATP5MC2 SLC35F5 BLOC1S1 CAPG CD9 KIF15 TSC2 SERP1 PSAP IFT57 UPF3A NINJ1 RAD21 SERPING1 ACTN4 SLC43A3 TPCN1 PLPP2 PSMB5 ILK SHARPIN TRAP1 PCLAF SLC3A2 DPP6 SLC19A2 MCM7 MSMO1 VAPA MAD2L1 CLIC4 COL4A1 POLA2 LDLR CD63 GRINA VAV2 POLE2 GAA DPY19L1 TOPBP1 TM7SF2 LAMB1 PCSK1 LSM3 CSPG4 ALDOC PEX14 CLPTM1 ASF1B EFEMP1 CCL13 RPN1 LAMP2 ASIC1 DHRS1 LIG1 SPNS1 ZDHHC9 DHCR24 ETV4 AEBP1 RRM2 NENF COMMD9 SCG2 MLEC PRKCA LRRC8C ATP2B3 SLC27A5 MGAT4B GNS NISCH SCARA3 OSBPL3 ADAM9 HACL2 SEZ6L2 EXTL3 RCN2 MAN2B1 MCM6 UHRF1 PSMD6 SGK1 TMEM86A ADD1 STIM2 CDC45 PRDX4 PAM16 PML IFT122 TPM2 TIMP3 BACE1 MRPL27 ABCA2 RETSAT SLC8A1 MMD TMEM208 WEE1 IPO11 IGF2 SLC6A17 MPC2 POMGNT1 FURIN BOLA3 ASAP1 LY6E EIF3L SLC15A3 TSPAN4 NAXE COL3A1 CST3 TMPRSS6 EMB CORO1C CTSD SEC11C ACSL4 MPST SCAMP3 CHCHD6 AMFR FBXO5 SPINT2 CCNA2 PDGFRB DTL MRPL34 MXD4 ANXA1 BLVRA ATP2A2 CAV1 PCDHA11 JKAMP CDH4 CTNND2 VPS26A CAVIN2 MAPK8IP1 GPR137 SLC25A23 PTPRF TEX2 MBTPS1 F7 PIP5K1C PPP1R15B ECH1 SLC44A1 SLFN13 PODXL2 CD109 ATP6V0C TCF25 NDUFV1 NDUFV3 ST3GAL5 CLSPN COL8A1 ACAT2 ADGRB2 PMVK PSMC4 SRPRA ELK3 GHR FAIM2 FADS1 GPI SELENOK BABAM2 GMNN TLE5 TPP1 CHAF1A IDI1 ERAP1 TAPBP PLD3 TMEM176A SPRY2 ERP44 RTN1 ARL8A XPNPEP1 FXYD6 H1-5 CD44 TOP1 DENND6A SLBP CYTH3 TFF3 SLC25A3 PHLDA1 TAFA5 PHB1 SIDT2 FSTL4 HELLS MCM4 MRPL49 TAX1BP3 GLG1 ECT2 SLC5A3 LMNB1 HAT1 CLSTN2 RHBDD2 MVK CHAF1B CD47 CKB NRM TSPAN3 LRP1 ATRNL1 NAB1 DPAGT1 LMNA XRN2 GNPTG MCM10 MIB2 GTSE1 POLE ARHGEF40 SNRPA CLIC1 ATP6V0D1 TPM3 NSF TRAM1 EFNB2 GALNT2 DEK CYP2C19 TSEN34 FEN1 TCF19 PPP3CA ATF5 IGF2R FADS2 GM2A SYP TNR YIF1A PCDHGB2 SHISA5 GLRX NDUFC2 AIFM1 FKBP5 OGFR IDH3B SPP2 FOSL1 IGSF8 ATP9A PLP2 ACTB ITPR1 ATP2A3 MCM3 NSDHL C5 TTC13 ATP1B1 NFKB1 PAQR7 BIRC5 FLOT2 DGAT2 HSD17B7 LRP10 SMARCC2 CPN2 RHBDL3 PROC FETUB UQCRC1 MARCKS HMGA2 PLA1A MAP7D1 RFC2 ST7 MOGS NCAPG2 ST14 CPE DBT ATP1A1 IFI30 ATP6V0B ARHGAP22 GSN TMEM130 MFSD6 EPDR1 UBQLN2 FLII LAMP1 PRIM1 TMEM59 PKMYT1 NUCB1 RASA3 MYL6 TONSL RPN2 SORL1 CACNA2D1 CLU DNASE2B GNAO1 LMF2 NECTIN2 PXMP2 ITM2C PLS3 SCARB1 ALDH3A2 RETREG2 ABCB9 CPSF4 PIGT PDAP1 PAPOLA PMP22 ALG1 LDHB CADM4 ATAD2 CSE1L CBX5 PCSK2 DSG2 TMEM131 SYNGR2 NPC2 PCSK6 TMED10 ATP5F1D NSG2 POFUT2

Column: MCB.00013-15_zmb999100856so4.xlsx-Sheet1-Supplemental_table_S3_Potential_RIDD_targets_that_contain_one_or_more_IRE1_RNase_target_consensus_target_sequence
Caption: Supplemental material
Genes (56): MGST3 RPN1 RPTOR MAN2B2 MMP24 SULT4A1 CELF2 XRCC1 CSPG4 BLOC1S1 MIB2 ABCA3 CTSF WARS1 PML TCF19 TWIST2 RASA3 POLA2 MCM4 ASAP1 CD44 TIMP3 CPLX2 TLE5 NINJ1 ACTN4 ARHGEF40 SUV39H2 MRC2 LDLR GPD2 MCM7 IGF2R TTC13 FADS2 SESN3 CDK2 SLC25A17 SMARCC2 CLSTN2 LMF2 XRN2 NISCH LIMD2 LRP1 RTN1 ABCB9 STIM2 TAFA5 RCN2 WEE1 MGAT4B SUSD4 PRKCA LRP10
